Paper: PMC8750436
Gene lists read by software from the paper's tables and supplementary files (Rummagene). Names were converted to human gene symbols, whatever the organism studied; row order is not kept.

Column: cancers-14-00037.nxml--Gene_Name
Caption: List of differentially expressed Wnt signaling pathway-related factors or target genes upon ectopic expression of S100A4 in HAB92 cells with restored Wnt signaling pathway activityAPCTBL1YCAMK2DCD44HDAC2CCND1EPCAMPTK2DKK1METAMOTL2TBL1XR1
Genes (12): HDAC2, EPCAM, DKK1, APC, CD44, TBL1Y, TBL1XR1, PTK2, CAMK2D, AMOTL2, MET, CCND1
